Paper: PMC10215820
Source: Rummagene, which extracts columns of genes from supplementary tables. Genes are given as human symbols even where the study used another organism, and not in the table's order.

Column: biomedicines-11-01299.nxml--Mutations
Genes (5): LRBA FOXP3 TNFRSF13B CTLA4 STAT1
